Paper: PMC12827430 (part 1 of 2)
Gene lists read by software from the paper's tables and supplementary files (Rummagene). Names were converted to human gene symbols, whatever the organism studied; row order is not kept.

Column: 41467_2025_67591_MOESM6_ESM.xlsx-Figure_1a-Mapped_gene
Genes (415): CEP350, NOL9, RUNX1, JMJD1C, KDM4B, PCM1, BLNK, ABCA6, HSPA4, SLC12A8, LRRC34, SWAP70, GMPR, FAS, JAK2, SOX6, SLC4A2, INSR, RESF1, MYO9B, SCFD1, SPTB, MTMR3, RRM1, NEXMIF, VPS9D1, PSMB5, XRN1, PDIA2, KLRC1, ATF7IP, FBXL20, PRDM16, UBE2H, SUSD6, NBDY, LUC7L, ZNF638, MARCHF8, HGFAC, KIF20B, SYK, OPRL1, ZNF106, ABCA7, AP1M2, TFR2, PAK2, COQ8A, TERT, ZPR1, MAPT, HFE, ATP11A, ZNF850, CHAF1A, MFSD2A, OXSR1, LIN54, HSH2D, PANX1, SMAD7, MAST2, PNPLA3, SMIM1, NDOR1, HLA-B, PTPN7, ADAP2, FBXO24, CC2D2A, SEMA4D, TFDP1, SLC39A8, SPRED2, PIBF1, ATR, PLCL2, ERG, PIK3CA, VPS13B, IKZF1, KIF1C, SLC25A21, MYO16, EMID1, PEX12, GFI1B, STIM1, UNK, CELSR2, PLCB3, CENPQ, PTEN, NOD1, DOCK6, TBC1D14, FLT3, E2F2, PDAP1, CDKN2D, BSN, TK1, CDC25B, VIM, PFAS, DNAJC5, PPP2R1B, SCAMP5, RCN3, AXL, TRIM58, ADISSP, HBS1L, EGF, EPB42, BAG6, OPLAH, SEC23IP, RAB11A, A4GALT, TBL1XR1, BANP, SLC44A2, VCF1, BRAP, SLC9A5, REXO1, KCTD17, ITM2C, LIPG, ECHDC1, UBXN2A, STMP1, TMCC2, MACIR, HKDC1, MTHFR, AGO2, ARHGAP6, APOA5, SPECC1, RMI2, AKAP13, ARID4A, SIRT3, UMPS, EIF3F, KANK2, TAF4, ABCC1, FOXJ2, CUL4A, TOX2, SMOX, RARB, NKX2-3, TMPRSS6, CA1, LMO2, VPS13A, DPF2, BCL11A, SUCLG2, TBX6, PTTG1IP, ZNF423, FLI1, TRIM37, EPHX3, IZUMO1, SCARB1, THRB, MYH9, MACO1, MYBL2, CYRIB, DYRK1A, MAPKAPK5, TF, KCNE4, PTPRC, DCAF4, RPS6KB2, DR1, TFRC, NPAT, SLC31A2, TRPC3, SLC2A1, EVI5, PDCD5, RNPEPL1, P2RY8, FAM234A, EBF1, AFF3, SLC4A1, CCHCR1, RHCE, APOLD1, SETD1A, USP34, ANK1, H2AZ2, ANGPT1, PGAM5, DIP2A, RPA1, FBXO7, UNC119B, ROCK2, PHGDH, FAM117A, NFKB1, KAT2B, HBZ, C2orf42, ETV6, RASA2, TMEM131L, RAD9A, LPP, HECTD4, APOE, ZFPM1, LARP1B, THPO, TMEM131, HPS3, DRAM2, INTS2, PROX1, TNFRSF13B, ABCG8, LPL, CD36, CD226, DPAGT1, ZHX2, ZFP36L1, ATP7B, CNOT6, STK17B, DYNLL1, PTPRH, SYCE3, TMC6, PRPSAP2, MFSD2B, MOB1B, IL27, CCND3, EEPD1, C1S, NPEPPS, BEND3, COBLL1, SERTAD2, PXN, MTOR, PLEK, EGFR, ZBTB7A, PEX7, KLF16, ANXA9, SP1, NPLOC4, RCL1, BAZ1A, ZNF169, CMIP, HIC1, ZBTB38, PKD1L3, REEP3, RFC1, LYN, USP49, CDK6, MYMX, PFKFB1, UBE2L3, ZFAT, SLC12A7, BCL2, ARK2N, HDLBP, FOXK2, CASTOR2, IGF2BP2, NCAPH2, PPP4R3A, LONP1, IQGAP2, SLC7A5, RAD51B, SEC14L4, PDE3B, FITM2, OPN5, ZBTB16, EIF4A3, UVRAG, PEMT, FBXO40, PIM1, LEPR, SLCO1B1, PAFAH1B2, DLGAP1, XPO7, RBPMS, UBAP2, TGIF1, CDKAL1, VSTM4, SKP2, YWHAE, RPS6KA1, SETD1B, PTPRJ, CHTF18, TRRAP, FUBP1, TRIM33, ACOXL, TNFAIP8, MIX23, ARMC8, RBL1, HK1, TFDP2, GALNT2, ABO, GTF3C1, OTUD4, STAT3, ANGPTL4, PPRC1, TYMS, CD2AP, HSF2BP, EIF4G3, MIB1, BCL7A, NOS1AP, GCKR, AURKA, GLRX5, GCSAML, STAG2, SLC16A10, AFAP1L2, NOA1, PLEKHG3, CNOT12, MCM4, ZFP36L2, ARHGEF11, C11orf21, EPB41L2, DST, KDM4C, MLXIPL, EZH2, TLX1, BBOF1, IRS2, GIPR, USP1, SETDB2, HAAO, PIGQ, BMP2K, WDHD1, TMEM50A, SMURF1, CBL, TEX9, FAM227A, NCOR2, WDSUB1, NPRL3, MEAK7, PLCB1, E2F4, BRF1, SLC22A3, CHD2, MGA, ATXN2, RAD51, LACTBL1, MN1, BTG2, CDA, TP53, ZMAT3, OSER1, URB2, ADCY5, ST3GAL5, DNAJA4, SPTA1, PGS1, WT1, TRAF3IP3, DHX58, ZC3H18, ELF1, NT5C3A, EPB41, AFF1

Column: 41467_2025_67591_MOESM6_ESM.xlsx-Figure_2k-overlap_with_female_mouse_samples
Genes (92): RIMS1, RND2, ASTN1, SEMA6D, CORO2B, SEMA6B, TNIK, GABRB3, KCNE3, ETV1, SLC12A5, DCLK1, LGALS1, EPB41L4A, MZT1, SCN2A, NEFH, LOXL3, ITGB3, C9orf72, CACNA2D1, NTRK3, C3, CAMK2D, ITGA8, NR4A3, SPRY1, PLS3, PLXNB3, KRT75, PTPRD, EFNA5, EPHB1, CDH7, PDLIM1, MEF2C, PCDH7, TPM1, CGNL1, ADAMTS3, CHRNA7, SLITRK1, NFIA, NRN1, SLC1A3, CBLN1, UCHL1, RND3, ITGA1, DIAPH3, VILL, PECAM1, DSC2, DSP, APBA1, GPRIN3, VASH2, KCNA5, MAP1B, CACNA2D2, CCN3, PRLR, CERCAM, CADM1, APP, EZH2, CPQ, KLF2, PCDH1, THSD7B, F2RL3, SORT1, SEMA3A, TSPAN2, PDGFRA, FAT3, MARCKS, ZEB2, DST, PRKG1, SOX2, NEUROD1, ARHGAP6, CDH2, PRNP, APLP1, GPM6A, DSC3, GJA1, MINAR2, CBLN2, KRT6A

Column: 41467_2025_67591_MOESM6_ESM.xlsx-Figure_2k-overlap_with_male_mouse_samples
Genes (86): GPM6A, TMEM38B, THSD7B, PLXNC1, WNT5A, CACNA1C, CDKN1A, TENM4, PCDH17, VIM, LGALS1, S100A11, ITGA1, CD200, CBLN1, MEF2C, APP, RYR2, CCN3, PRDM8, ZEB2, THSD7A, NT5E, MYL1, MYH4, DDR2, RND2, RND3, CXCL12, CNTN1, TGFBR2, PRNP, BCL6, FLNB, GABRB3, TNIK, RIMS2, NFIA, NRXN3, FAM107A, COL3A1, LIPA, KRT6A, FOXC1, SLC1A3, LONRF2, CLDN2, PLPPR4, IQGAP1, KCNJ2, APLP1, PPFIA2, ELAVL4, AMIGO2, APBA1, LRRC4C, MAP2, VMP1, CAMK2D, DST, VILL, TFCP2L1, EPB41L4A, SCN7A, ID1, TGFBR3, C3, PLXNB3, SHTN1, SEMA6B, OTX2, MARCKS, S100A6, CLDN1, ADAMTS3, PRICKLE1, IL1RAP, UCHL1, MZT1, SEMA3A, ETV1, SYN3, SGK1, VRK1, ARHGAP26, FZD7

Column: 41467_2025_67591_MOESM6_ESM.xlsx-Figure_3b_Cas9-CISTR_KO_DEGs_in_152_bins_contacting_CISTR_s_bin; 41467_2025_67591_MOESM6_ESM.xlsx-Figure_3b_Cas9-Unnamed_1
Genes (121): CYGB, IZUMO1, ZNRF4, KRT27, EZH1, C3orf18, F7, PPL, NPFFR1, CAVIN1, TUFT1, THEM4, CKMT1B, STAT5A, SMPDL3B, CERCAM, NXPH3, SYT7, C1orf54, GHDC, PAPLN, SYT11, KRT24, SLC51B, PLAU, SEMA6B, EHD2, MYL3, B4GALT1, TTBK1, CACNA2D2, AP1M2, IGFL4, DAPK2, FOLR1, PGPEP1, MELK, CHST14, CNTNAP1, AK1, KRT25, NOVA2, ZNF556, CCR7, BMF, PBX3, TNS4, GNAT1, SYNPO2L, ALS2CL, IGFBP4, DMAP1, PLA2G2A, ADRA2B, SLC17A7, CFAP97D1, TTLL6, VSIR, KCNE3, MELTF, ZNF385C, RHD, CFAP57, FNBP1, DLG1, MEIS3, SHFL, SAMHD1, CD3E, DOCK3, S100A10, RND2, CES4A, RCAN3, GADD45B, AQP3, SCUBE2, LMX1B, SMARCE1, SOST, PTH1R, ZDHHC1, ITPRIPL1, FOSL1, RASL12, IGFL3, C6orf132, GDPD5, LRRC32, CDKN1A, ATP6V0A1, STAT3, CDH3, TINCR, RHBG, DHX58, CA11, C17orf113, ZNF114, CKMT1A, ITGB3, TRERF1, TMEM106A, TMEM62, CCR10, IFI6, GAL3ST3, ST6GALNAC4, GDF15, KDF1, HSD17B1, TMBIM1, MAP6, IGFL2, JAK3, SECTM1, MST1R, CPAMD8, TJP3, SP7, ABTB1

Column: 41467_2025_67591_MOESM6_ESM.xlsx-Figure_3b_CasRx-CISTR_CasRx_DEGs_in_152_bins_contacting_CISTR_s_bin
Genes (256): ABHD1, FRMD5, FAM171A2, SLC39A3, PTGIS, BAHD1, APBA3, AP1M2, NFKB2, MON1A, ZNF597, SIGLEC16, TOP2A, SIRT6, GUCA1B, WBP2, MRPL33, EEF2, HOXB6, CLDN15, GOLPH3L, ST3GAL3, KCNN3, ILRUN, RELB, CCDC57, PHF23, TSC22D4, SAT2, KLHDC8B, JMJD6, TRIP6, PRKD2, ATP6V0D1, ZKSCAN5, SWI5, IQGAP3, STARD3, PNPO, PINK1, STARD10, HR, SNX33, RTN4RL1, GADD45B, SLC6A9, ISCA2, EFNA1, TOB2, FANCA, PRR15L, CHAC1, CNTFR, NQO1, JAK3, FNDC4, ZFAND3, TPRN, CHST3, MARK4, TNIP2, PRRX2, PEF1, SLC16A13, CYGB, INAFM1, EIF1AD, MXD4, TESK2, PIWIL2, CISH, PPP1R13L, KRT27, AOC2, NBR1, SYT12, ATCAY, TICAM1, FBXW12, REEP6, DAPK3, ZSCAN32, ZNF555, NAIF1, HOXC13, NGFR, ZNF408, XKR8, TRADD, VPS18, KIF17, CKM, SPOCD1, GNG7, C6orf132, RBL1, MPV17L2, BRMS1, BLOC1S3, TMEM79, GLIPR2, RASSF1, KNL1, PLEKHO2, ZNF213, IGFL2, EBI3, STX5, LMX1B, HOXB3, HOMER3, IER5L, TBC1D13, SHFL, PHOSPHO1, MMP25, HOXB13, FOSL1, DIRAS1, IGFL3, ZFR2, GNAT1, CCDC92B, RAB3IL1, PLA2G4C, TBXA2R, ZFYVE1, ADRA2B, TCAP, RTN2, MTCH1, MUC1, NKAIN1, DHCR7, PITX3, ARMC7, ZER1, MAP2K2, WBP1L, F7, RAB43, TSKU, SHANK2, ZFAND2A, GNB2, UNC13A, EDEM2, FCHO1, SYT7, NPC2, PLAAT4, AOC3, KCTD2, EEIG1, TMEM271, DISP2, PROCR, GRN, CATSPER2, SPINK8, ZNFX1, PIF1, MELTF, PDE4A, SPDEF, CARD14, TRNP1, LAMC3, TSPAN33, FAM53C, SAC3D1, HSD17B14, TMEM205, PCBD2, CATSPER3, LIN7B, KLC3, RUNDC3A, DUSP2, FOXJ1, TOR4A, MDGA1, RAB3D, CDR2L, CCDC163, ZNHIT2, EXOC3L2, RHOD, PKN3, HOXB9, GRM4, TTLL6, KCNN1, SCUBE3, DUSP3, CGB7, ELOVL3, ZNF263, PLIN3, ELL, KDELR1, SLC3A2, HOXB7, SERINC2, CRYBA2, RELA, SFXN3, CDH15, SEMA3B, TESK1, NTRK1, SPRYD3, SH2D3C, SFXN2, SEC31B, STIP1, PIM1, SUFU, TBCC, MYEOV, MDFI, SMIM29, YKT6, FAM219A, SLC51B, TEAD3, PRUNE1, EHD1, TNS4, SLC1A5, FTL, TNFRSF12A, ORAI3, CDH1, VAT1, SLC16A11, PAX5, NIBAN3, ZNF205, TTBK1, PEBP4, DACT3, RRAS, LTBP2, FOSB, SLC29A3, TRIM4, TFR2, MAP3K11, ZBTB7B, OAZ3, RNF19B, GPATCH3, PLXND1, NPRL2, ENTPD2

Column: 41467_2025_67591_MOESM6_ESM.xlsx-Figure_3b_CasRx-Unnamed_1
Genes (256): ABHD1, KIF17, RHOD, WBP1L, TRIP6, AP1M2, PLXND1, HOXB7, PLIN3, SHANK2, MRPL33, KNL1, GUCA1B, RAB3D, GNB2, NGFR, GOLPH3L, SPINK8, TMEM205, SLC16A13, UNC13A, ISCA2, RAB3IL1, SIRT6, PKN3, CLDN15, ZBTB7B, DAPK3, CHST3, MON1A, MXD4, FRMD5, SLC39A3, ELL, ZNFX1, KDELR1, DIRAS1, BAHD1, ENTPD2, DUSP3, HOXC13, C6orf132, ATCAY, NPRL2, SAC3D1, ZNF408, TNS4, CKM, RBL1, TESK1, SLC29A3, ZNF205, HR, KRT27, JMJD6, ZNF263, SYT7, CDH15, FOSL1, PAX5, FNDC4, BLOC1S3, RASSF1, PHOSPHO1, PINK1, CGB7, TMEM79, NFKB2, SHFL, PEF1, FANCA, CCDC57, PLEKHO2, YKT6, JAK3, TSKU, SPRYD3, MPV17L2, SLC16A11, RELB, RAB43, XKR8, EFNA1, MDFI, ZNF213, RUNDC3A, TTBK1, IGFL3, STX5, CATSPER2, STARD3, ATP6V0D1, ZFAND3, NKAIN1, ILRUN, KCNN3, PIF1, MAP2K2, PROCR, AOC2, DUSP2, CISH, MTCH1, DACT3, SCUBE3, TTLL6, SNX33, HSD17B14, PPP1R13L, SEC31B, VAT1, GRM4, PLA2G4C, DHCR7, PRRX2, AOC3, REEP6, TBXA2R, LMX1B, TESK2, SPDEF, ZER1, MUC1, EHD1, F7, FBXW12, TEAD3, DISP2, EXOC3L2, PCBD2, RELA, EEF2, SFXN3, NTRK1, RTN2, ORAI3, STARD10, FAM53C, IER5L, NQO1, TBCC, MAP3K11, TRIM4, FCHO1, LAMC3, EBI3, TOP2A, ZNF555, SYT12, SFXN2, CCDC163, GRN, SPOCD1, KCNN1, HOXB3, GADD45B, GPATCH3, SLC1A5, TICAM1, ZFYVE1, MDGA1, PLAAT4, GNG7, SMIM29, TOB2, TSPAN33, CHAC1, NAIF1, TCAP, RRAS, TPRN, SLC6A9, SLC3A2, KCTD2, GNAT1, SAT2, HOXB9, CARD14, TOR4A, HOXB6, FAM171A2, CYGB, ZNHIT2, PEBP4, MMP25, SEMA3B, FAM219A, SUFU, TMEM271, INAFM1, OAZ3, TSC22D4, FTL, NPC2, SLC51B, FOSB, ZFAND2A, TFR2, CDH1, ZSCAN32, MELTF, PTGIS, TNFRSF12A, NIBAN3, WBP2, KLC3, RTN4RL1, IGFL2, ST3GAL3, CRYBA2, PIWIL2, HOMER3, PNPO, ZNF597, LIN7B, IQGAP3, SIGLEC16, SH2D3C, EEIG1, SCNM1, VPS18, ZFR2, MARK4, CATSPER3, TBC1D13, TNIP2, SWI5, PHF23, APBA3, PDE4A, ARMC7, BRMS1, TRADD, ADRA2B, LTBP2, MYEOV, CDR2L, CNTFR, PIM1, NBR1, EDEM2, PRR15L, PITX3, TRNP1, HOXB13, STIP1, KLHDC8B, FOXJ1, SERINC2, GLIPR2, PRKD2, ELOVL3, PRUNE1, ZKSCAN5, EIF1AD, RNF19B

Column: 41467_2025_67591_MOESM6_ESM.xlsx-Figure_3c-Unnamed_5; 41467_2025_67591_MOESM6_ESM.xlsx-Figure_3c-Unnamed_6
Genes (22): TESK1, SPDEF, ILRUN, NFKB2, SFXN2, SH2D3C, STX5, SMIM29, GUCA1B, SFXN3, GRM4, C6orf132, ELOVL3, WBP1L, PITX3, SPRYD3, SLC3A2, EEIG1, HOXC13, GOLPH3L, SUFU, TBCC

Column: 41467_2025_67591_MOESM6_ESM.xlsx-Figure_4e_1-Unnamed_6; 41467_2025_67591_MOESM6_ESM.xlsx-Figure_4e_2-Unnamed_6
Genes (1468): BEX2, CMSS1, LRRC4C, MAP1B, FHL2, GNLY, CHST1, DNAJC5B, MEST, SRY, HOOK1, EFEMP1, VASH2, LRRC49, PCGF5, PKIB, AMPD3, MYL3, OR52M1, C11orf52, NWD1, APBB1IP, DMGDH, ARHGAP42, SLC9A4, FBP1, PLCXD2, KAZN, RNF183, CD207, TGM1, MT-ND2, NAAA, LDB3, SERPINF1, PLAU, GDPD5, CLEC4F, KRT6C, COL25A1, COL21A1, MAFB, ADGRE5, CCN1, GUCY2D, C11orf96, FBXO5, GKAP1, MYH4, NXNL2, EGFL6, ATP6V0A1, CDKL2, ITGA2, STAT3, MBL2, SETBP1, CXXC4, A4GALT, TIMP1, GABRR1, DCLK1, LRRC8B, XPA, KIF16B, GLI3, TRABD2A, FAM171B, OXR1, SMOC2, RAB11FIP1, TLE3, FOXD2, KIF13A, MRAP2, SLC6A15, GABBR2, CLSTN2, PPM1H, SNAP91, AKR1C3, KRT19, SHISA2, ICA1, RRAGD, FZD6, HPSE2, GLI2, PKIG, AP1M2, SOSTDC1, SLCO3A1, ATP10B, NT5E, PRSS16, FBXO32, ST3GAL5, LEKR1, OMD, PYROXD2, SIX1, MMP9, SMARCE1, PPP1R1C, SYTL3, TINCR, GALNT8, RGS5, KRT71, HRH3, IFIT2, CACNA2D2, RGS10, TAGLN3, OR52I2, SLC6A20, SPINK5, EFNA5, CAMK2D, PRND, SCG3, LRRN1, APBA1, LRRC32, TMEFF2, RND3, PCDHGB5, CHRDL1, CYP2J2, TCN1, SPATS2L, HRNR, CNTN1, OXER1, DDR2, CYP4F11, ACSM6, LMX1B, ANXA13, EPPK1, ZNF217, MYO6, BEND4, LRRC66, TEK, SLC1A1, COBL, KIAA1328, IL1RAP, MTHFD2L, ECI2, NKAIN3, GBP3, NRAP, PCDH7, ELL2, RPE65, FGGY, LPCAT2, KCNMB4, C3, PHLDB2, PGGHG, PRRX1, GYPA, SPRY1, STC1, TLE1, NIPAL2, PAX6, KRT78, SH2D4A, RHBG, ZDBF2, FSTL5, CLDN24, C3orf18, HAUS7, MTCL3, ARHGEF3, GRIN2B, ARHGEF37, EDN3, RASGEF1B, ADGRL3, TCF7L2, PGCKA1, FGF14, GABRB3, CAPNS2, LAMA1, WNT9A, TUBA1A, MYOF, ITGA4, ACKR3, CNKSR3, RFLNA, NR2F2, KRTAP19-8, SEMA6B, ALS2CL, B3GNT5, ELOVL7, RNF43, EZH1, PGAP4, GLT1D1, ABCC4, CHRND, PXYLP1, CPED1, DUSP15, MTX3, CCN4, LSAMP, FOXO1, CCSER1, GRK3, SLC35F2, TSPAN7, LRIG3, TXNL4A, PLXNC1, GDA, DIAPH3, COL3A1, NUDT7, SYNE1, HSD17B1, TRIL, STK32B, SLC7A3, HS3ST3B1, RAB27B, CAVIN4, NFIL3, CCDC152, IRX3, LHX2, FBN1, AMACR, IRX6, GSDMD, SLC22A15, MZT1, MT-ND4, SH3BGRL2, TNNI1, SUSD6, FOXC1, SLC18B1, PLXNB3, FOXL2, PCDHGA6, SEMA3D, SHTN1, OR52B4, CAMK1D, ITPR2, DLEU7, LHFPL6, RNF182, DKK2, PCDH19, C1QTNF8, CNDP2, WFDC13, GLIPR1L1, ABCA5, SPON1, BHLHE40, TNFSF4, SLC17A5, ZNF585B, BACE2, SLC4A8, CFAP44, PTPRD, PRLR, SLC35G1, GADL1, CIITA, GRIP1, ALX1, S100A10, CPVL, ADRA1D, RNF150, TMEM132D, PLEKHH2, FANCL, IFIT1B, MAP10, DHX32, ADGRG1, KCNA4, TMEM106A, MEIS2, MYO7A, SORCS3, CDH7, STARD5, THNSL2, F2RL3, GDF15, GBP1, MUC21, TNFSF13B, TREX2, AKR1D1, ST6GALNAC5, DENND5B, ZNF677, NXPH3, TGFBI, AMIGO2, SOX2, FAM13C, PAK5, PI3, PCK1, NR3C2, SLC43A3, SP140L, PSG7, MMP2, ITGA8, WFDC3, HSD3B2, C19orf18, LRRCC1, ACSL6, ID1, CD24, TERF1, HSD3B1, TRIB2, CBY2, ALOX12B, PDE1A, ZSWIM6, FUOM, ATP6V0E2, ROR2, SHISA9, MARCKS, EMP1, MTTP, ZNRF4, CYP4B1, NMI, LGALS3, FBXL7, TBX15, ZNF568, CNTRL, LGALS1, ARF6, SLC16A9, JAK3, USP26, ACSL4, BMP4, TCHH, TMEM158, NIBAN1, FRAS1, BEX4, GLCCI1, PROM1, PPID, CLDN16, IFIT1, ZNF334, PCDH8, KRTAP20-1, TPD52L1, CDH2, PRICKLE3, AR, CCDC178, TMBIM1, ENTREP1, AK1, ALDH1B1, GPR85, CDKN1A, CDC42EP3, FOSL1, JAKMIP2, HRH1, C3orf52, ARHGEF28, RAPGEF4, WNK3, CCN2, EQTN, SP7, AKR1C1, PAG1, CYP7B1, NFIA, IGF2BP3, PODN, DENND1C, GRIK1, VPS13C, CCDC33, MGP, PZP, PSORS1C2, STK33, CCR7, ERG, KRT75, BNC1, SLC12A5, PSAT1, PSG1, OLFML2A, LRRIQ1, OCA2, AQP2, LIMA1, VAV3, AGR2, OTX2, C2CD4C, FMO5, ITGB3, TPRG1, GAL3ST3, KRT82, SLCO4C1, IL18, CDK5R1, B3GALNT1, MAL2, DOCK5, MEF2C, ITGA9, SARDH, GUCY2F, CD3E, CNTNAP1, CARMIL3, RTP1, CLNK, VAT1L, C10orf71, ANXA3, IFI16, HNF4G, ODAD2, SLAIN1, LIN28B, SGK1, PLEKHA2, MAFA, CTAGE4, ASTN2, PRSS38, FAM241A, PRKG1, FBP2, C22orf42, DMAC1, PNMA2, XDH, PON1, TMTC2, PTPRK, PPP1R9A, TBL1Y, ZNF365, RAB39A, CCNE2, MYH2, IDO1, SAMHD1, ADTRP, ZNF556, ATP10D, PGM5, CNTNAP3B, SLC7A9, RIMS2, TCP11L2, SYNPO2L, CLDN1, KRT85, SHISA6, CD200, ZNF469, TTLL7, TRAM1L1, TCEA3, PTPRG, BMAL2, TRIM68, CFAP57, KRT9, CYP2C8, MPPED2, IDO2, NPFFR2, BHMT, PSG2, EPB41L4A, ATP6V1G2, GPD2, ACSS1, C17orf113, PTH1R, IZUMO1, IL7R, VWA5A, PLA2G2A, PARD3B, ASB4, AKNA, ATP10A, PROS1, ITGB8, CSMD3, PRR5L, SKIL, RNFT2, LAMP5, GASK1B, HS3ST1, TIPIN, CDH22, SLC35F1, KLF2, TRIM43, ZNF521, ZNF114, CEP78, CPQ, MUC16, ZFP42, CASP7, SLC16A6, ADGRV1, SIAH3, SLC17A7, ANO5, OR1J1, PTPRH, GPX3, FAM111B, ADRA2B, SGSM1, TXK, ARSJ, CNTN3, TNFSF9, SULT1C2, MTMR8, TC2N, PLCD1, KIAA0319, CALCRL, KCTD12, GRIA2, SMIM30, CFAP97D1, HIVEP2, PDLIM1, EEF1AKMT1, RCN1, ANKRD65, TIMM21, S1PR3, EXPH5, DNASE2B, OR51E2, NPY1R, MRO, THEM4, ADAMTS15, NACC2, GLYATL2, CDYL2, FLG, EHHADH, AURKC, RIN2, IGSF9B, LVRN, KCNK2, KRT6A, PCYOX1L, LSP1, ENPP1, NR3C1, CKMT1A, SHISA3, DNAH6, CDH8, NGEF, COL6A3, VTN, ACADL, PTPRZ1, ABCG1, CLDN2, ADGRL2, ATRNL1, FNBP1, FMN1, OR51E1, PPIP5K2, ELOVL6, ST6GALNAC4, FOXL2NB, NDNF, DUSP5, NRCAM, CACNG4, EPHB1, ADAMTS2, PHLPP1, TLCD4-RWDD3, STEAP2, TTC6, MAST4, MAN1A1, KCNQ2, ELAVL4, CNNM1, DNAAF11, KRT27, TIMP3, APP, TM4SF18, IL36G, PFN2, DMRT3, CLCN4, PCLO, MS4A2, HSPB7, DHRS3, KCND3, EIF1AY, AKR1C8, CCDC169, SORT1, SMPDL3A, PAPLN, F2R, DSC2, AOPEP, GPX7, TMEM108, KRT17, C9orf72, PPFIA2, PPP1R16B, C5, CBLN1, KRT24, MAP3K20, NUP62CL, STAT5A, EYA4, ARHGAP10, MYH13, TMEM200B, DNAJC24, RUNX2, NELL1, VSIR, PIEZO2, GDF7, HACE1, DHX58, PKP1, PNOC, ATF3, SH3GL3, SLPI, MYH8, FIGLA, TRPM6, PREP, SYNJ2, CADM1, SGIP1, SMIM28, GPR17, HAAO, BIRC7, SPMIP4, F7, NUDT12, ZNF697, CERCAM, F3, RHOBTB3, PLCE1, SYTL2, GSG1, ARHGAP28, FLG2, FBXO7, GHRHR, RCAN2, ARL15, SH3RF1, KRT84, HMGCLL1, XKR6, DMRTA1, PSMB9, SLC14A2, CCDC182, CYRIA, CAPS2, NEFH, KCNB2, ARSG, FOXN3, TNNT3, CHST15, SIDT1, GRB14, PSG4, TMEM38B, VRK2, RND2, KRT74, SPOCK3, CEBPD, GRPR, LAD1, PTGS1, KCNG1, IFI6, HYLS1, ARL14EPL, IL16, SLC5A9, LIPH, WWC2, ADGRF4, CRYAB, TRPM3, CHST14, IFIT3, TMEM182, IRS1, SHFL, CRIM1, B4GALT1, IRX5, PPL, FZD7, OLFM4, F5, CLGN, PECAM1, TGFBR2, TMEM62, ALDH1L2, KCNN4, IGFL2, XKR7, ARK2C, NDRG1, SLC2A12, TNS4, ARHGAP25, MAST1, DYRK4, KRT72, TMEM37, C6orf132, TBX18, GRM1, H2AJ, ONECUT2, GOT1L1, CCN3, SIX2, VCAN, PDZRN4, TSPYL5, KANK4, NRN1, KLHL5, DSC3, ARHGAP22, BMF, LIMCH1, TLL2, KRTAP21-1, RANBP17, DCLK2, EPS8, PMP22, LDB2, TLR2, EHD2, JCAD, BDKRB2, FZD4, ADAM29, MCF2L2, ATP2B4, HEBP1, EFCAB9, ZBTB18, SMIM36, TCERG1L, PLCL1, EML4, OPRK1, TOM1L2, ADAM23, SIPA1L2, ELOVL4, DNAH3, FGD5, HORMAD2, TNNT2, MYBL1, KCNH7, DNAJC6, GDAP1, FAT3, RAMP1, RBPMS, FAM229B, TSPAN15, TNFRSF11B, PLD1, ARHGAP26, NTS, SMARCA2, MCOLN2, GHDC, CDKN2B, TMC7, ABCA8, BARX2, PKIA, EGLN3, THSD7B, C12orf60, JPH1, PTPRU, PCDH17, BMP2, MX1, TDRD12, RAB3IP, CHSY3, MALL, COL17A1, UBE2QL1, IL12A, PRICKLE1, ITPRIPL1, DOCK9, CDH5, TCF4, VILL, CGNL1, TFDP3, ADGRD2, ZDHHC1, CAVIN1, CD38, RIMS1, STOM, SLITRK1, CPXM2, BTC, PCARE, SUGCT, SPART, BCL6, ZNF622, CPS1, UTRN, C1orf116, FAM114A1, PGPEP1, UCHL1, DSCAML1, TG, TBL1X, CCDC171, GADD45B, SLC30A10, ZC3H11B, HABP2, ANPEP, ST14, LYPD6, RGS9BP, HEBP2, TENM4, MCOLN3, CLXN, BDNF, NPAS3, TLE4, ANKRD45, POGLUT3, IYD, SCIN, RUNX1, MST1R, CYP2U1, SLC41A2, MID2, VAX2, MYBPHL, FILIP1L, ARHGAP6, MASP1, TMTC1, CXCL13, ITGA1, OR1N1, ZEB2, RASL11B, RNF144B, KRT6B, PLPP2, ARFGEF3, PSG9, SEMA3A, CDH3, SPDL1, FAIM2, SELENOP, NUDT19, APOL6, TTLL6, ZNF620, UGT2B11, PLS3, LOX, LONRF1, TMEM231, TTPA, DAPK2, KLF8, OVCH1, EPAS1, CNTNAP3, WDR17, MPV17L, ERICH2, KIF6, SYT11, ERVMER34-1, EZH2, TSPAN6, GCM1, AGBL4, AFF2, PSG5, EGFLAM, TMEM200C, USP51, TJP3, PCYT1B, OSM, NEMF, HS3ST4, MYOT, PLCG2, GSTM3, DRC11, KRT5, UGT8, FAM174B, C1GALT1, ANKRD27, ZFAND4, MAP2, GPR158, TLR4, KCNJ2, RAMACL, MAOA, APLP1, OR51C1, OR1L8, ATP6V1B1, TRIM21, NALF1, IQGAP1, HPCAL4, CDC14A, CXCL12, FADS6, MATCAP2, AFF1, NOL4, NOVA2, CACNA1C, ZNF516, FAM161A, SLC7A8, SLC5A4, GYPC, CRNN, ANOS1, ESRRG, PSG11, KHDC1L, CDKL5, GPR63, C1orf54, NFKBIZ, RAG1, FAM107A, ANKRD18A, GPR68, RNF180, GJA1, ERICH3, SLC51B, GJB7, LOXL3, RIMBP2, ALDH1A2, H3-7, OR1J4, IGFL4, HECW2, STOX2, ULK2, DCPS, HSD17B2, EHF, SPTLC3, MSN, DLG1, RBMXL3, TTBK1, HLA-DOA, LPAR1, MYT1, GRID1, CYP2A7, CTDSPL, ZNF665, PBX3, SYN3, CACNA2D3, SLITRK6, GRIK4, ALPI, GSAP, SFTPB, THSD7A, ASTN1, SRRM4, ANTXR2, ADAMTS12, FAM234B, FAM171A1, TMEM233, IL17RA, KRT77, AMPH, RPS4Y2, GPR26, DGKI, IL1RN, MINAR2, PRSS12, PAX8, HCRTR2, LIF, CACNA2D1, GUCY1A2, PTPRO, AMELY, NETO1, ZNF320, TM4SF1, OPN4, TSC22D3, SP100, ARMH4, ENO2, CCDC60, GPM6A, DEPDC7, CNMD, STK26, RGL1, C9orf152, UST, DST, KCNH1, SSTR5, ROBO2, MT-ND1, AIG1, RASL12, IRS2, DSCC1, TSPAN2, ATF7IP2, OR52I1, CYGB, KDF1, TMEM178A, PXMP4, PLAGL1, PRNP, PMEPA1, PLA2G4A, IL1R1, SLC16A12, FYN, POU5F1, SPATA6L, GRHL1, NARS1, BCL11A, CLVS2, RFPL2, CCR10, RYR2, NUF2, SUGT1, FECH, NRG3, CORO2B, NRXN3, RWDD3, PLCXD3, TSPAN5, TCEAL5, KRT3, TRAF1, LOXL1, ZNF532, MAP7D2, NID1, KRTAP8-1, LIMS2, MAP3K5, BCL2, KCNA5, OR52K2, ESR1, MYO10, OR52K1, DISC1, GLT8D2, PLPPR4, CERKL, CFAP74, IFITM10, TNNI2, CCDC181, SLC46A3, CDKL4, CHRNA5, MYL1, RAMP3, CASP10, NDST4, ELF4, SLC9A2, RCBTB2, XKR3, CASP1, GPR141, CYP4X1, TRIM38, PCSK1, OR2B6, GRK5, MAF, FOXG1, TNIK, DOCK3, SSTR3, SCUBE2, AMDHD1, SBSPON, NCR3LG1, MTMR2, ACOX2, TBC1D2, IFNK, ADAMTS3, TRERF1, OXGR1, TUFT1, PCSK5, FAM43A, SQOR, HAO2, REPS2, ERBIN, CTSC, CTCFL, DUSP6, CRPPA, LRRK1, GCLC, IGFL3, RNF125, SCN7A, MEGF9, PRKN, LHFPL7, MMRN2, KRTAP11-1, CA5B, SHC2, TMEM196, ZNF385C, CRADD, PRDM16, GGH, STAU2, LURAP1L, CCDC190, CLCNKA, CCDC102B, GALC, TBC1D8, VWDE, RGS16, LCE5A, GULP1, NPTXR, ZFYVE26, AHR, NUDT10, B3GALT5, ETV1, BST1, SPOCK1, B3GAT1, FGFBP1, TMCC3, OSMR, RIBC2, MOB3C, SAT1, ESRP1, ITPRIPL2, SUOX, KRTAP21-3, SH3GL2, CA11, RHD, PDZD2, KRT25, FAM50B, TSHR, PIR, NXPH2, HHAT, NEUROD1, PLCH1, TRPC4, TBC1D30, UNC80, SYT16, GPNMB, MORC4, SLC19A2, MELTF, ABCG2, DENND3, CYP2B6, PROM2, AHRR, COL4A6, FHIP1A, NEK11, FLNB, SYT7, TMEM45A, CYP4Z1, PSD4, SEMA6D, DYNC2H1, PELI2, DNAH9, RGS4, MTERF1, TGFB1, OSR1, MT-CO3, SOST, SH2D3A, KRTAP7-1, SDR42E1, DPYSL3, BLMH, RCAN3, GNAT1, ZNF736, TOX3, C12orf75, BGN, ACOT9, DMAP1, CBLN2, RPS4Y1, EID3, VRK1, RREB1, TFCP2L1, FOXA1, DSP, L3MBTL4, ABCA1, CPAMD8, CES4A, PCDHGB7, FGFBP2, ME1, CITED2, IGFBP4, MACIR, GIMAP2, ZNF264, PAQR5, PRXL2A, SEC14L1, TPM1, GPRIN3, PRDM8, ATP23, C3orf80, SLC1A3, DTNA, GABRG3, FBXO43, ETV6, DDAH1, KCNE3, SMPDL3B, PSG8, COL12A1, VIM, DUSP4, ABTB1, PLCB4, HSPA4L, MUC2, S100A6, DOK6, TRMT44, KCNJ8, KDSR, SERPINB2, NPAP1, NPFFR1, DDIT4L, LIPA, ARRDC4, CPPED1, LNP1, PGPEP1L, BHLHE22, RPS6KA2, MELK, TGFBR3, CACNA1A, IGF2, ALDH1A1, KLF12, PCDH1, TES, MYCL, LONRF2, AQP3, BARHL2, CYP4A11, BBX, ZNF610, PCDH10, SP8, IFIT5, WNT5A, UBE2E3, AQP5, TRIM55, SERPINE3, OPN5, EOMES, KRTAP21-2, PDGFRA, CFAP221, CYP4F12, S100A11, CHRNA7, CTXN3, COBLL1, TSPAN19, THBS1, KLF9, SCN2A, C6orf118, MYO1A, LIMS1, DCDC1, APOB, NR5A2, KCNC1, SYP, TMPRSS2, MECOM, NCOA7, MCUB, SECTM1, CKMT1B, NTRK3, LMCD1, ZFHX4, ADAMTS19, TMEM170B, MED14, PCDH11Y, ADCY8, MAP6, ANKRD33B, FOLR1, MEIS3, MAML3, PBX1, ZMAT1, PSG6, HTR4, RNASET2, MX2, SUPT20HL2, TDRD15, VMP1, MOB3B, FRK, NR4A3, NRP1, RAB39B, FST, RETREG1, PEG10, GPR19, TEX14, RTKN2, ZBTB7C, MYZAP, SLC16A7, AUTS2, RGS2, ADRB1, REEP1
